Gene lists read by software from the paper's tables and supplementary files (Rummagene). Names were converted to human gene symbols, whatever the organism studied; row order is not kept.

Genes (11): CLASP1, CSPP1, JPT1, JPT2, KIF14, KIF20A, KIF2A, KIFC1, MAP1S, MAP4, MAP7
Column: mmc2.xlsx-Sheet1-Table_S2_Representative_raw_MS_data_from_our_previous_study_Shao_et_2026_PNAS_related_to_Step_25

Paper: PMC13505429
